Paper: PMC9732420
Source: Rummagene, which extracts columns of genes from supplementary tables. Genes are given as human symbols even where the study used another organism, and not in the table's order.

Column: Table2.XLSX-Sheet1-ID
Caption: Click here for additional data file
Genes (775): A2M, AADAC, ABCA2, ABHD11, ABL1, ABLIM1, ACADS, ACKR1, ACO2, ACOT7, ACOX3, ACSL3, ACSS1, ACTA2, ACTG2, ACTL6A, ACTL8, ADA, ADAM8, ADAMTS1, ADORA2B, AGTRAP, AHCYL2, AK3, AKAP12, AKR7A3, ALAD, ALDH1A1, ALDOB, ALG3, ALYREF, AMIGO2, ANKRD22, ANLN, ANO1, ANP32E, ANTXR2, ANXA10, AOC3, AP1S1, APOC1, APOE, AQP1, ARFGEF3, ARHGAP11A, ARHGAP18, ARHGEF37, ARID5B, ARL4C, ARRDC4, ARSD, ASF1B, ASPM, ASPN, ATAD2, ATP1B1, ATP1B3, ATP4A, ATP4B, ATP8B1, AURKA, AURKB, AZGP1, B3GNT5, B4GALNT3, BAMBI, BASP1, BCAS1, BCL2L12, BGN, BIRC5, BMAL2, BOP1, BRIX1, BSPRY, BTBD3, BTG2, BUB1, BUB1B, C11orf96, C1orf115, C1orf116, C1orf210, C3, C9orf152, CA2, CA9, CACFD1, CALCOCO1, CALD1, CAPN14, CARD11, CAVIN2, CBLIF, CCDC186, CCDC34, CCDC69, CCDC80, CCN2, CCNA1, CCNA2, CCNB1, CCNB2, CCND1, CCNE1, CCNG1, CCT2, CCT5, CD177, CD276, CDC20, CDC25B, CDC45, CDC6, CDCA4, CDCA5, CDCA7, CDCA8, CDH24, CDH3, CDK1, CDK18, CDK2, CDKN1C, CDKN3, CDT1, CEL, CENPA, CENPF, CENPH, CENPM, CENPU, CENPW, CEP55, CFD, CFH, CFL2, CGAS, CHAF1A, CHGA, CHIA, CHP1, CHPT1, CHST2, CIMAP1B, CIRBP, CITED2, CKAP2, CKB, CKS1B, CKS2, CLDN1, CLDN3, CLDN4, CLDN7, CLIC6, CMTM3, CMTM4, CMTM7, CNN1, COBLL1, COL10A1, COL12A1, COL1A1, COL27A1, COL3A1, COL5A1, COL5A2, COL5A3, COL7A1, CPA2, CPM, CPNE1, CRAT, CRISP3, CRISPLD2, CRY2, CSRNP1, CSRP1, CST1, CST3, CSTB, CTHRC1, CTSC, CTSV, CXCL1, CXCL10, CXCL17, CXCL3, CXCL5, CXCL6, CXCL8, CXCL9, CYB5R1, CYBRD1, CYP4X1, CYRIB, CYSRT1, CYSTM1, DBF4, DCBLD1, DCN, DCXR, DDX39A, DEFB4A, DEPTOR, DES, DGKD, DHRS7, DLGAP5, DLX5, DNMT1, DOP1B, DSCC1, DSN1, DTL, DTYMK, DUOX1, DUSP10, DUSP2, E2F1, ECT2, EEF1AKMT4, EFCAB14, EFNB1, EGFL6, ELAPOR1, ELL2, ELN, EMP1, ENPP4, EPB41L4B, EPN3, EPSTI1, ESPN, ETFDH, ETV4, EZH2, F2R, FA2H, FADD, FAM107B, FAM111B, FAM3B, FANCI, FBLN1, FBLN2, FBLN5, FBN1, FBP1, FBXO32, FCER1G, FCGR2A, FCGR3A, FEN1, FGD4, FGD6, FGF19, FGL2, FHL1, FILIP1L, FJX1, FKBP5, FLNA, FLNC, FMOD, FNBP1, FOSL1, FOXA1, FOXM1, FOXN3, FSCN1, FXYD5, FYCO1, FZD6, G0S2, G6PD, GABARAPL1, GABRE, GADD45B, GALNT10, GALNT12, GATA4, GATA6, GBP1, GCLM, GGT6, GINS1, GINS2, GKN1, GKN2, GLUL, GPD1L, GPR155, GPRC5C, GPRIN1, GPT2, GPX3, GREM1, GSN, GTSE1, H1-10, H2AC8, H2AX, H4C9, HBA2, HBB, HERPUD1, HES4, HIPK2, HJURP, HMGB2, HMGB3, HMMR, HOXB7, HOXB9, HOXC10, HPCAL1, HPGD, HSPA1A, HSPA1B, HSPA6, HSPB6, HSPB8, ICAM1, IDH2, IDO1, IER5L, IFI16, IFI27, IFI27L2, IFI44, IFI6, IFIT1, IFIT3, IFITM1, IGFBP2, IGFBP3, IGFBP5, IGFBP6, IL1A, IL1RAP, IL33, IL6ST, INHBA, INSIG1, IQGAP2, IQGAP3, IRAG1, IRF7, ISG15, ISYNA1, ITGA2, ITGB8, ITM2A, JAG1, JAG2, JCHAIN, JPT1, KANK2, KAT2B, KCNQ1, KCNS3, KIAA1191, KIF11, KIF13B, KIF18B, KIF20A, KIF20B, KIF22, KIF23, KIF2C, KIF4A, KIFC1, KLF2, KLF9, KLHDC7B, KLK11, KLK12, KNTC1, KPNA2, KRT17, KRT23, KRT4, KRT75, LAMB2, LAMB3, LAMC2, LAMP3, LAPTM5, LGALS1, LIF, LIMK1, LIPF, LMNB1, LMNB2, LMOD1, LOXL2, LPCAT1, LPP, LRFN4, LRIG1, LTBP4, LY6E, LYPD2, MAD2L1, MAGEA3, MAGEA4, MAGEA6, MAL, MAOA, MAOB, MAP3K20, MCM2, MCM4, MCM5, MCM6, MCM7, MDFI, MDK, MECOM, MELK, MELTF, MEST, MFAP2, MFAP4, MFSD2A, MINDY1, MIS18A, MKI67, MLPH, MMP1, MMP10, MMP11, MMP12, MMP13, MMP14, MMP3, MMP7, MMP9, MPC1, MPC2, MRGBP, MRPL14, MRPL21, MSC, MSLN, MT-ATP6, MT-CO1, MT-CO3, MT-CYB, MT-ND1, MT-ND2, MT-ND3, MT-ND4, MT-ND4L, MT-ND5, MT-ND6, MT1E, MT1F, MT1G, MT1H, MT1M, MT1X, MTHFD1L, MUC1, MUC5AC, MUC6, MUCL3, MX1, MXD4, MYBL2, MYH11, MYL9, MYLK, MYO1B, MYORG, MYRF, MZT1, NACC2, NCAPD2, NCAPG, NCAPG2, NDC80, NECAB3, NEK2, NFIC, NFIX, NFKBIE, NIBAN1, NMB, NME1, NNT, NPM3, NR0B2, NR2F2, NRM, NTN1, NTN4, NUCB2, NUDT1, NUF2, NUP107, NXPH4, OAS1, OAS2, OAS3, ODC1, OLFM2, OLFML2B, OXCT1, PAFAH1B3, PAFAH2, PANX2, PARVA, PBK, PBXIP1, PCNA, PCSK9, PDCD4, PDIA2, PDK4, PDPN, PER1, PFDN2, PFN2, PGA3, PGA5, PGC, PGGHG, PHLDA2, PHYH, PIK3AP1, PIK3R1, PKD1, PKMYT1, PLAU, PLAUR, PLEK2, PLEKHG4, PLK1, PLK2, PLOD3, PLPP3, PMAIP1, PMEPA1, PODN, PON2, PPFIA1, PPL, PPP1R12B, PPP1R12C, PPP1R35, PPP1R3C, PRAME, PRELP, PRKAB1, PRKACB, PRR11, PRR7, PRRX2, PRSS22, PSCA, PSMB3, PSMB9, PSMD3, PTGES, PTGS1, PTHLH, PTK7, PTPRJ, PTPRN2, PTTG1, PUS7, PXDN, PYCARD, RAB27A, RAB27B, RAB3D, RAB4A, RAC2, RACGAP1, RAD51AP1, RAI14, RAMP1, RANBP1, RAP1GAP, RAP1GAP2, RASEF, RASSF6, RBL1, RBM47, RBP1, RBPMS, RCN3, RECQL4, RELL1, RETREG1, RFC3, RFC4, RGS1, RGS19, RGS2, RHBDF2, RHOB, RHOBTB3, RHOU, RMI2, RNASE1, RPA3, RPL22L1, RPL39L, RRM2, RSAD2, RUNX3, RUVBL1, S100A6, S100A7, S100A7A, SAA1, SAMD9, SAPCD2, SASH1, SCARB1, SCD, SEC61G, SECISBP2L, SELENBP1, SEM1, SEMA3B, SERPINB9, SERPINE1, SERPINH1, SH3BGRL, SH3BGRL2, SH3RF2, SHROOM3, SIDT2, SIK2, SKA3, SLC16A3, SLC19A2, SLC25A4, SLC39A14, SLC41A2, SLC43A1, SLC44A3, SLC4A2, SLC60A1, SLC6A14, SLC9A3, SMC4, SMIM14, SMOC2, SMTN, SNAI2, SNRPB, SNRPG, SNX10, SOCS1, SOD3, SORBS1, SOX21, SPARC, SPARCL1, SPINDOC, SPINK7, SPON1, SPON2, SPP1, SRPX, ST6GALNAC1, STARD10, STAT1, STEAP1, STIL, STMN1, STX12, SUCLG2, SULF1, SULF2, SULT1B1, SYNJ2BP, SYNM, SYNPO, SYNPO2, TACC1, TACC3, TAGLN, TAP1, TBC1D9, TCEA3, TCF19, TEAD4, TENT5B, TFAP2A, TFCP2L1, TFF1, TFF2, TFRC, TGFBI, TGFBR2, THBS1, THY1, TIMELESS, TIMP1, TIMP3, TK1, TLN1, TM4SF1, TM7SF2, TMC6, TMEM125, TMEM171, TMEM37, TMEM45A, TMEM47, TMPRSS2, TMSB10, TMT1A, TNC, TNFAIP2, TNFAIP3, TNFAIP6, TNFRSF12A, TNFRSF18, TNFSF10, TNS1, TNS2, TNS4, TOM1L2, TONSL, TOP2A, TPM1, TPM2, TPSB2, TPX2, TREM2, TRIB3, TRIP13, TRIP6, TRNP1, TROAP, TSC22D3, TSPYL4, TTK, TTYH3, TUBB, TXNIP, TYMP, TYROBP, UBE2C, UBE2L6, UBE2S, UBE2T, UBL3, UHRF1, ULBP2, USP53, USP54, UTRN, VAMP2, VILL, VSIG1, VSIG2, WARS1, WBP1L, WDR72, WLS, XBP1, XPR1, XYLT2, ZC3H12A, ZNF367, ZWINT

Column: Table1.XLSX-Sheet1-FLT1
Caption: Click here for additional data file
Genes (158): ABCB1, ABCC9, ACP3, ADAM17, ADORA2B, ADRA2C, ALB, ALOX12, AMY2A, AOC3, APH1A, APH1B, AR, ASAH1, ATP1A1, AURKA, BRS3, CA1, CA2, CA4, CAPN1, CASP1, CASP7, CASP8, CCNA1, CCNA2, CCNB1, CCNB2, CCNB3, CDK1, CDK2, CDK5, CDK5R1, CES1, CES2, CHRM1, CHRM2, CHRM3, CHRM4, CHRM5, CSF1R, CXCR4, CYP11B1, CYP11B2, CYP17A1, CYP1A2, CYP2C19, CYP2D6, CYP3A4, CYP51A1, DHFR, DUSP3, EDNRA, EDNRB, EGF, EGFR, ERBB2, FBP1, FDFT1, FGA, FGB, FGF1, FGF2, FGF4, FGFR1, FGG, FKBP1A, GAA, GABRA1, GABRA2, GABRA3, GABRA4, GABRA5, GABRA6, GABRB1, GABRB2, GABRB3, GABRD, GABRE, GABRG1, GABRG2, GABRG3, GABRP, GABRQ, GLRA1, GLRA2, GLRA3, GRIK1, GRK2, HMGCR, HSD17B2, ICMT, IFNG, JAK1, JAK2, JAK3, KCNA5, KCNE1, KCNH2, KCNJ11, KCNQ1, KDR, LGMN, LRP2, LRRK2, LTA4H, MAP2K1, MAPK1, MAPK10, MAPK14, MAPK3, MGAM, MLNR, MMP1, MMP2, MMP8, MMP9, MTNR1A, MTNR1B, NCSTN, NFKB2, NR3C1, OPRD1, OPRK1, OPRM1, OXTR, P2RX3, PADI4, PARP1, PDE10A, PIK3CA, PSEN1, PSEN2, PSENEN, PSMB1, PSMB2, PSMB5, PTAFR, PTGS2, PYGL, SCN1A, SCN9A, SI, SIGMAR1, SLC47A1, SLC5A1, SLC6A2, SLC6A3, SLC6A4, SLCO1B1, SLCO1B3, TERT, TNF, TOP2A, TYK2, TYMS, VDR, VEGFA

Column: fgene-13-1017520.nxml--Gene_symbol
Caption: and GABRE. Their closely interactions were investigated in the PPI network (Figures 1G,H and **Table 1**)  DHA targets against ESC ranked by degreeMMP9CA2FBP1CCNA1CCNA2CDK2AOC3MMP1TOP2AAURKACDK1CCNB1CCNB2KCNQ1ADORA2BGABRE
Genes (16): ADORA2B, AOC3, AURKA, CA2, CCNA1, CCNA2, CCNB1, CCNB2, CDK1, CDK2, FBP1, GABRE, KCNQ1, MMP1, MMP9, TOP2A
